Source: Rummagene, which extracts columns of genes from supplementary tables. Genes are given as human symbols even where the study used another organism, and not in the table's order.

Genes (138): ABHD2 ACER2 ACVR2B AJUBA ALDOA ARID5B ARMH4 ATF4 ATP6V1F BACH1 BCAR3 BCL2 BEST3 BRAP BUB1 CACNB3 CALM1 CALM3 CD8A CDK5R1 CDKN1B CDV3 CHD2 CKB CTPS1 DCTN4 DFFA E2F7 ETS2 EXOC8 FAM135A FAS FMNL3 FMO4 FYRD1 GATA6 GFI1 GGA3 GNL1 GPS1 GRPEL2 H2BC5 HERC2 HMGA1 HMGA2 HOXA10 HOXA5 HOXA9 HOXB7 HOXB8 HOXC8 HSD17B10 HSPA4L HTR1D IARS1 IGDCC4 IGF2BP3 KCNJ2 KCTD21 KIF27 KLHDC8B KMT2D LAMB2 LCOR LHX2 LRIG3 MAP3K2 MAPK1 MAPRE1 MAT2A MBD4 MED10 MEIS1 MEPCE MFHAS1 MIEF1 MMS22L MRPS26 MRPS35 MSH6 MT-ATP6 MT-CO3 MT-ND5 MTUS1 MYC NAP1L1 NSD3 NUP155 NXPE3 PALD1 PAXBP1 PBX1 PDE12 PLEKHA3 POLR2D PPP1R15B PRKACA PRUNE2 RAB11FIP4 RACK1 RCC2 RDX REEP5 RGL2 RRP1B RTF1 RTL8A RTL8C SALL3 SARAF SLC23A2 SLC30A6 SLC35E2B SLC35G1 SLC6A15 SLC9A7 SMCR8 SNX9 SP100 SPTSSA SRP9 SRRT SUOX TGFBR3 TLE3 TRA2A TRPC3 TSPAN3 TUBB TXLNA TXNDC5 VCF1 YIPF6 YOD1 ZCCHC3 ZNF609 ZNF850 ZSWIM1
Column: pone.0163855.s004.xlsx-miR-hsa-196b-5p-Target_Gene
Caption: and 139 validated targets of hsa-miR-128a-3p and 196b-5p, respectively, deposited in miRTarBase (S3 and **S4**)  Validated targets of miR-196b-5p based on miRTarBase.(XLSX)  Click here for additional data file

Genes (487): A2M ABCA1 ABCG1 ABHD17C ACADM ACSL5 ADAMTS4 ADAMTS5 ADD1 ADO ADORA2B AFF4 AGTRAP AJUBA AKIRIN1 AKR7A2 ALDH4A1 ALDH9A1 ALG14 ANKFY1 ANKRD40 ANP32E AP3D1 AP3S2 APEX1 APPBP2 ARF6 ARHGAP12 ARHGAP5 ARID5B ARL10 ARL5B ARPIN-AP3S2 ATP5F1A ATP6V1C1 ATP8A1 AZGP1 B4GALT1 BAG2 BAX BCL11B BCL2L15 BEX3 BLOC1S2 BMI1 BMPR2 BOC BPGM BPIFB3 BRCA2 BRWD1 BYSL C17orf75 C19orf47 C2orf72 C6orf120 CABLES1 CANX CASC3 CASP3 CASQ2 CCDC117 CCDC59 CCDC6 CCL17 CCNK CCR4 CD2AP CD300A CDC50A CDH5 CDH6 CDK19 CDY2B CERK CETN1 CHEK2 CISD1 CLCA4 CLDN5 CLPP CLSPN CMTM6 CNNM2 CNNM4 CNOT1 COASY COX18 CPEB4 CSF1 CSRP2 CTDSP1 CTSZ CYP20A1 CYRIB DACT2 DARS1 DAZAP2 DBR1 DCAF12 DCAF7 DCK DCP2 DCPH1 DCX DDAH1 DDI2 DDX18 DDX6 DNAJB8 DNAJC27 DNAJC8 DYNC2LI1 DYNLL2 DYRK3 E2F3 E2F7 EFEMP2 EGFR EIF2S2 EIF5 EIF5A2 ELL2 EMC3 EN2 EPB41L1 EPHB1 EPHB2 ESCO2 ETF1 EYA4 FADD FAM217B FAM89A FAM9B FBLN5 FBXO6 FBXW7 FKBP10 FNBP1 FOXN2 FOXP4 FRA10AC1 FUBP3 FXYD2 FYN FZD9 G6PC3 GAS7 GATA6 GBA1 GCC2 GCNT2 GDNF GFPT2 GLRX GNAQ GNB5 GNG12 GOLGA8B GOLPH3L GPAM GPATCH11 GPR83 H3-3B H3-5 HACD3 HAL HEY2 HINT1 HIP1R HLA-DRA HMGA1 HMOX1 HNRNPF HOXA10 HOXB3 HOXC6 HSP90B1 HSPB8 HTRA4 IGF2R IHO1 ILK IMP4 INA INO80D INTS2 INTS8 ISL1 ITCH ITPR1 ITPRID2 ITSN2 JAK1 JMY KAT7 KBTBD11 KCNJ6 KCTD14 KDM3B KIAA0319L KIAA1191 KIF5B KIN KLF4 KLF5 KLHL23 KMT2C KMT5B KNG1 KPNB1 KREMEN1 KRTAP13-2 LARP1 LBR LDLR LIFR LILRB5 LIN28A LIN54 LITAF LMNB1 LNPEP LONRF1 LOXL2 LRATD2 LRRC40 LSM1 LSM3 LYSMD3 MAP2K1 MAPK14 MAPK6 MAPKAPK5 MARCKSL1 MBL2 MBTD1 MCTP1 METTL25 METTL8 MID2 MIER3 MKLN1 MKNK2 MMS22L MOB1A MOB1B MOB3A MOB3B MPP2 MPRIP MRPL44 MRPS14 MRPS27 MUC13 MYO1F MYO9A MYPN NAA50 NANOG NBEA NCAPD2 NCK2 NDST1 NDUFC2 NDUFC2-KCTD14 NEK2 NEURL1B NLN NOP2 NOP53 NR1D2 NR2F2 NTRK3 NUFIP2 NUS1 NXT1 OR7D2 PAGR1 PAIP2 PARP1 PCTP PDE3A PDE3B PDHX PDIA5 PDPK1 PDS5A PDZRN4 PEG10 PHF14 PI4K2A PIK3C2B PITHD1 PKD1 PLA2G5 PLAAT5 PLAG1 PLAGL2 PNKD POLR1B POP4 POPDC2 POU5F1 PPIF PPP1R14C PRKAA1 PROX2 PRR11 PRRG4 PRXL2B PSPC1 PTCHD1 PTCHD3 PTEN PTGS2 PYGO1 R3HDM2 RAB21 RAB22A RAB8B RAP1B RASSF6 RBBP4 RBBP5 RBM24 RELN RET RFX3 RGPD4 RGS14 RGS6 RILPL1 RMND5A RND1 RNF144B RNF152 RNF182 RO60 ROPN1L RPL21 RPL28 RPS24 RPS6KA5 RREB1 RUNX1 RXRA S1PR2 SDE2 SEC61A1 SERPING1 SERTAD2 SERTAD4 SETD3 SETD7 SFXN2 SFXN4 SGPL1 SGPP1 SH3BGRL SH3D19 SH3RF1 SHOC2 SIRT1 SLC16A1 SLC17A4 SLC1A4 SLC22A14 SLC26A2 SLC35F4 SLC39A11 SLC39A7 SLC46A3 SLC5A3 SLC6A17 SLC71A2 SLC7A11 SMCHD1 SNAI2 SNRK SNRNP27 SNX11 SOS1 SOX11 SOX2 SP1 SPINDOC SREBF1 SREBF2 SRPRA SRSF1 SSR1 STAG1 STARD7 STK3 STK35 SUCO SUMF1 SUPT7L SUZ12 TAGLN TAGLN2 TAOK1 TBC1D2B TBX3 TCIM TGFBR1 TGFBR3 TGOLN2 TIGD2 TIMM10 TLNRD1 TM4SF1 TMBIM6 TMED5 TMEM120B TMEM167A TMEM170B TMEM192 TMEM68 TMEM91 TMTC3 TNFSF15 TNNI1 TNPO1 TOMM40L TOPBP1 TOR2A TP53INP1 TP53INP2 TPPP TRARG1 TRIM36 TRMT112 TSEN54 TSPAN13 TSPAN6 TSPYL1 TUB TUBB4B TUSC3 TXNIP UBE2D1 UBE2G2 UBE2N UBE2W UBR4 UGCG UNC13C USP25 USP46 VEGFC VPS13C VPS13D VPS4B WASL WDCP WDR55 WDR81 WEE1 WNT3A WRN XRCC6 YIPF5 YPEL1 YWHAZ ZBTB18 ZBTB20 ZFHX3 ZFHX4 ZFP1 ZFP36L1 ZIC5 ZNF148 ZNF236 ZNF329 ZNF385A ZNF394 ZNF490 ZNF552 ZNF562 ZNF573 ZNF614 ZNF652 ZNF800 ZYG11B
Column: pone.0163855.s003.xlsx-miR-128-Target_Gene
Caption: identified 490 and 139 validated targets of hsa-miR-128a-3p and 196b-5p, respectively, deposited in miRTarBase (**S3**)  Validated targets of miR-128a-3p based on miRTarBase.(XLSX)  Click here for additional data file

Paper: PMC5047645
